Paper: PMC10999029
Gene lists read by software from the paper's tables and supplementary files (Rummagene). Names were converted to human gene symbols, whatever the organism studied; row order is not kept.

Column: tau-13-03-383.nxml-Table_1-Antigen
Genes (11): AMACR, CA9, FH, GATA3, KIT, KRT7, MME, MUC1, PAX8, SDHB, TFE3
